Paper: PMC6587727
Gene lists read by software from the paper's tables and supplementary files (Rummagene). Names were converted to human gene symbols, whatever the organism studied; row order is not kept.

Column: IJC-144-1962-s003.doc-0-Gene
Caption: cases, and thus none could contribute disproportionately to the risk estimate (Supporting Information Table **S3**)  Supplementary Table S3. Loss‐of‐function variants and likely deleterious missense variants identified in ATM, CHEK2, PALB2, FANCI, MAST1, POLH and RTEL1 in the case–control study  Click here for additional data file
Genes (7): ATM CHEK2 FANCI MAST1 PALB2 POLH RTEL1

Column: IJC-144-1962-s002.doc-0-Unnamed_0
Caption: genes per subject, according to their case/control status is shown on Supporting Information Figure **S2**  Supplementary Table S2. Distribution of rare variants and result of the association tests for the 113 genes when pooling LoF and MV variants together in the analysis, and per variant type  Click here for additional data file
Genes (105): APEX1 APLF AR ATM ATR BABAM2 BACH1 BAP1 BARD1 BLM CCAR2 CDC27 CDH1 CDKN1A CDKN2A CHEK1 CHEK2 CHGB DCLRE1C DGKZ DLG1 EIF4G1 EP300 ERCC2 ERCC6 ESR1 EXO1 EYA3 FANCA FANCB FANCC FANCD2 FANCE FANCF FANCG FANCI FANCL FANCM FEN1 FLNA FOXO1 FOXO3 FOXO4 IRS2 LIG4 MAGI3 MAST1 MAST2 MCM4 MCM7 MCPH1 MDC1 MLH1 MLH3 MRE11 MSH2 MSH3 MSH6 MUS81 MYC NAT1 NBN NELFB NTHL1 NUMA1 PALB2 PHLPP2 PIK3R1 PMS1 PMS2 POLH POLK POLQ PPM1D PRKAA2 PTEN RAD50 RAD51C RAD54L RAD9B RECQL4 RECQL5 REV3L RINT1 RNF168 RPA1 RTEL1 SETX STK11 TELO2 TGFB1 TIMELESS TOP3A TP53 TP53BP1 TP63 TSC2 TTI1 TTI2 USP8 WDR48 WRN XRCC1 XRCC2 XRCC3
